Paper: PMC5203758
Source: Rummagene, which extracts columns of genes from supplementary tables. Genes are given as human symbols even where the study used another organism, and not in the table's order.

Column: Supplementary_Table_S5_miR_101b_target_prediction.xls-Sheet0-Unnamed_5
Caption: supplementary Table 1
Genes (247): RBBP6, NONO, EDEM3, UBE2D3, CDH11, KAT7, APLP2, SPATS2L, EPHA5, MRPS18C, SMARCA5, EIF4G2, GALNT1, SNRNP27, ARMC8, ACAD9, YIPF5, IPO5, UBE2D2, SELENOT, PCDH8, SLC5A3, APP, BCL11B, MFSD6, BLOC1S6, EML1, ATP1B1, XPR1, GCLC, SEL1L, ATRX, CIRSR, ADAMTS5, NRCAM, RAB5A, GATA2, TIMM17A, PPM1A, PAFAH1B1, PRICKLE1, PHF3, STIM2, DIP2C, NAP1L1, UBR3, ZDHHC2, GABBR2, METAP1, TSPAN5, UGGT1, SCAMP1, MTMR4, ARHGAP26, TRAPPC8, PPARGC1B, GET4, PRR3, SORCS3, RGL1, CDK5R1, PPTC7, KDM6A, RCN2, PDE10A, OGT, NFIB, ELOC, BEAN1, AKAP11, STK38L, TSPAN3, RAB1A, ZC3H6, RAB14, PMPCB, TM2D2, CREBRF, KPNA1, ATP6V1A, TMEFF1, USP46, KIF5B, NDRG4, NOG, STRN, SGPL1, SAP18, AGPAT3, EPN2, PBRM1, SYT4, GLRA2, TM9SF3, NLK, MEF2A, NAA15, ANKRD17, SYT11, ZNF483, KLF12, AFF4, CXCL12, HDGFL3, ADCY5, SIK3, AP1G1, SSBP2, UBE2D1, ENSA, UBE2A, AP3S1, KBTBD2, LMTK2, SOCS5, DSTYK, PGRMC2, HVCN1, ZNF260, APPBP2, RAC1, RUNDC1, PDS5B, STK25, PPP1R2, CNOT11, ZNF655, DMXL2, RAB4A, LRATD1, EPHA7, RAB39A, EXOC5, NDFIP1, NECAB1, TNKS2, PRKAA1, MAPK1, USP9X, NUDT11, CCDC186, IMPACT, MEX3B, ZEB2, SRPK2, FBXO30, CUL4B, NSD1, STAG2, ATP2B2, MAPK9, NAA25, MOB4, LRP2, NR1D2, DAG1, CAMK2D, ZNF532, TRPC4, ROBO2, ST7, ERP44, PIGK, PLXNA2, HSPA13, UHMK1, KLF6, MBNL1, SMARCA1, CDS2, CMIP, ASIC1, POLR3K, MED20, JPT1, KIDINS220, SLC23A2, SLC33A1, LARP1, ETNK1, TMCO1, RNF139, SLCO3A1, PSMA5, STAU2, ZNF746, LRPPRC, HYPK, POU3F1, KIF2A, INPP4B, CACNB2, CADM1, POMP, PAPPA2, SLC19A2, NEXMIF, PDE4D, KBTBD3, PPP2R5E, MAGI1, FBN1, C10orf88, PPP2R2A, SUB1, PALS1, ACTR2, PRP4K, TXNDC15, GRSF1, NUFIP2, CISD2, BZW1, ZC2HC1A, ZNF770, ZIC1, KIAA0408, GABRB2, DNAJC6, SLC25A3, NACA, CSNK1G3, EFNB3, IMMT, ZMYM2, SRPRB, AGFG1, SLC1A1, TMF1, ZNF207, SMAD2, SMARCA4, TBC1D9, IPMK, GPR85, IFT80, ANKRD50, GSR, SIKE1, TEX2, CUL3, GCC2, USP47, FLRT3, KIF3A, KITLG, KPNA3

Column: pyw069Supplementary_Table_4.xls-Sheet0-Unnamed_5
Caption: supplementary Table 1
Genes (1386): SNX2, NOG, ZFYVE9, TMEM255A, ESRRG, SFT2D2, SCG2, GPD1L, TMEM106B, PTPDC1, SEC24C, SNRPF, DNAJA2, TTC9, EXOC8, GDI1, ATL3, PRUNE2, ZSCAN18, NLK, PRPS1, SLC25A3, IDH1, MRPS18C, UBA3, SUDS3, POR, ARF1, BRCC3, ZNF292, TRAF6, NAB1, KIF3C, SH3GL2, SRXN1, MACO1, BCL11B, TM9SF3, USP8, EPHA5, PSME4, CENPV, MTF2, GLOD4, SNCA, BDH1, FLRT3, IQCJ-SCHIP1, CLCN3, ZNF746, WEE1, NCOA7, TRAPPC6B, FSTL5, GNG3, SHOC2, OGFRL1, SEPTIN9, PRRC1, CSNK1G3, PSMA5, ERH, ELAVL4, PKN2, GSG1, PRKACB, SFR1, AMZ2, PTP4A1, PRICKLE1, TMEM144, AGK, CYTH1, NRCAM, MTMR3, EXO5, P2RX4, GUCY1B1, AIG1, BIRC2, RBBP6, VAV3, DTWD1, DLG3, SYNJ2BP, C10orf88, MCFD2, LOC728392, PPAT, GDI2, NCAM2, TAC3, LRIF1, IP6K2, CACHD1, ARPC5, GRIA1, FAM76A, SC5D, MAN1A1, YRDC, RAB21, WNT2, USP14, FBXO9, HIPK3, CHAMP1, KIAA1143, EPB41L3, SLC6A17, NOL4, CYRIA, NAP1L1, GGA2, MANBAL, NAP1L5, DNM1L, GSTM2, TVP23B, IMMT, UBFD1, ADCY5, SYNRG, HMGCR, RAB9B, SLC66A2, EPHA3, ACBD3, ANXA4, ATG7, STK39, DSEL, ANKRD50, HS6ST1, PKM, CEP76, CACNB4, CCSAP, TMEM47, ELP5, PICALM, PPP6C, NFASC, ANKMY2, TMEM260, HCN1, UFD1, CTNNB1, CREBRF, PBRM1, PPP3R1, ENC1, CCDC32, XXYLT1, DCTN6, SNRK, PWWP3B, VPS53, PSMC2, SQSTM1, HECA, PRKAR2B, RNF2, MTMR1, JADE1, MMP16, AAK1, MAP4K5, SMARCA5, TWF1, ATPAF1, ASB8, PLXNA2, AFF4, TGFB2, POMP, PPFIBP2, STRN, BLOC1S6, NFE2L1, VSNL1, ZNF260, GNAI1, DCTN4, MKLN1, MAT2B, STX6, CCN2, SLC7A3, SGTB, GCC2, DSTYK, FAR1, JPT1, PDE10A, SETD5, PHKA2, MORF4L2, DGKG, TRPC4, MLF2, ZC2HC1A, TRAPPC8, LRATD1, PPIF, SQLE, TRMT61A, AKAP6, PEX19, TMEFF1, MPPED2, UBA2, AKAP1, C5orf15, C2orf69, ETS2, RHOV, XPR1, ARL10, FAM133B, ATPSCKMT, ARHGAP28, FGF1, TMEM212, RNF114, TIMM23, TM9SF4, GLT1D1, SCN3B, RAB40B, POU3F1, PABIR1, AKAP11, RAN, JUP, ANKH, STAU2, SYT4, TACR1, TMX1, GLRX, SLC6A15, STK25, RAB14, CREB3, CANX, LRPAP1, TRA2B, VPS4B, SOCS5, GALNT1, STN1, PCDH17, PHF20, RAB5B, PPP2R5E, RCHY1, KBTBD3, AGL, PEX1, KIF3A, SLC36A2, TXNDC17, ARL1, GNA14, PRKCI, GABARAPL1, GNAO1, CNOT11, PDCD6IP, COPB2, KCNAB1, TSC22D2, ZC3H14, NFYA, GDPD1, DENND2B, PRDM4, SELENOK, ERP44, EPS15, LEMD3, USP46, RAB29, RTCA, FAABTP, B3GLCT, CALCB, MIER3, ADAMTS5, CALCR, PSMD14, SEPTIN7, PAPPA2, KITLG, HEBP2, IREB2, EPC2, NDFIP1, PAPOLA, NDFIP2, PCDHA4, NAA20, SVOP, GCLC, AK1, CAND1, NMT2, STX12, PPM1A, ELMO1, ATP6V1C1, ARFGEF2, RDX, TBC1D9, MCTS1, PRRT2, UBAC2, MAP2K7, BAG5, FERRY3, MGA, KCNJ4, C6orf120, TRMT5, NDUFC2, FSCN1, SPSB1, USP4, C11orf58, PCTP, RNF6, TTC33, CREBL2, RNF128, CPSF6, ARIH2, MEF2A, GET1, NUP153, RBM8A, POP7, ARHGEF18, RNF4, PDCD10, RAB6B, TRIM45, SEC14L2, DNAJC18, EFNB3, CKAP4, ADNP2, UMPS, FBXO33, SYNGR3, PDCD6, EML1, HTR5A, PHAX, BTF3L4, SYBU, TLE4, UBE2D1, TEX2, RAD21, SYNPO, SLC23A2, AP5Z1, JKAMP, FBRS, XPO7, TMEM181, DYNC2H1, RABGGTB, IPMK, SWSAP1, GAP43, EPHA7, MAN2A2, COX15, MRPL30, RTN4RL1, CISD2, CLCC1, WDR26, SLC8A1, GLRX5, MATR3, GPR85, PPM1H, INO80C, PRP4K, QPRT, PIK3IP1, DDOST, OLFML1, METAP1, HSP90B1, PYCR3, FGF12, SCOC, REEP1, RRAGC, SEMA4G, DNAJC12, POLR2G, SLCO3A1, SCARB2, UGGT1, COPZ1, SOCS6, UBE2J1, EIF2AK3, SDR42E1, CLTC, MCHR1, ZNF329, PDCD4, PLAA, NDRG4, SETD3, CAPZA2, HIGD1A, ASAH2, DHX32, MAGI1, ST8SIA3, INSIG2, DCPH1, PHF23, HEY1, GOSR1, NAP1L3, KCTD17, EEA1, PSMD9, CSNK1A1, USP32, UBQLN1, STAG2, CDK17, SMARCA4, UBE2I, TMED9, SAG, RNF14, VPS33A, UBE3C, PDE4DIP, LYRM2, PSMG3, VPS35, IFT80, CDKL2, MAP1B, GMCL1, DIP2C, SIMC1, INPP4B, XPO1, CDH17, SMARCE1, DAPK1, ARNT2, CELF2, TDRKH, PLEKHA8, RNF41, SPECC1, IMP3, FGF9, BLOC1S4, AP1G1, ATP1B1, STIM2, PSMB2, PIGK, OLFM3, RNMT, PPP1R2, CRTAC1, MPC2, KIAA1549, MID2, PRDX2, RUNX1T1, KAZN, KLF5, EIF2S1, KLHL8, YTHDF2, LRP2, DMAC1, GET4, PCARE, CADM3, ZNF32, GOLGB1, BZW1, MED19, PRAF2, CASD1, OPCML, OSBPL3, PDE1B, DNAJB5, ID2, EIF5A2, CAPZB, SLIT3, MARCHF5, GLE1, TMIE, NIPA2, LDHB, CSRNP3, SIPA1L2, NDUFAF4, NCOA5, ATP5PB, WBP4, SLC24A3, ASF1A, CHCHD6, ARHGAP12, ABHD13, GTPBP4, ARL6IP1, TCEAL1, PPP2R2A, RPRD1A, ZEB2, AR, TSNAX, GABRB2, ZFR, NT5C2, DRD1, LHFPL3, ACAD9, DNAJC6, OTUD6B, INCENP, ZNF655, ST7, VAT1, WDR11, MGAT3, IMPACT, PAFAH1B1, NUS1, AIMP1, FBN1, CBY1, CAMSAP2, HS2ST1, CCDC112, RNF19A, ZBTB6, STXBP1, STMN3, AP2B1, PCGF2, SIKE1, MANEAL, SNX6, MAP6, EIF4G2, UBE3A, MMADHC, NAA50, GTF2H2, RCBTB2, MTDH, SNRNP27, PODXL2, SHROOM3, MRPL1, BLCAP, CADM1, UBE4A, TNKS2, RALGAPB, PCYOX1, CUL3, USP12, PEX5, MLLT11, ARID4A, TIMM50, NEFL, ARHGAP25, AP3S1, AK2, MTPN, TPD52, DNAJC5, ZFAND5, RAD23B, CD200, KIAA0408, TNPO3, FBXO30, TIMCC, TSPAN15, GABRB1, CIAPIN1, AP2A2, TUBB, DGAT2, ESRP1, EIF4A1, ADISSP, RAB11A, RBSN, CADPS, ORC4, TMCO1, CLOCK, POLR2F, PDP2, PPP1R10, TM2D2, CHIC2, TBC1D19, WDR7, SYAP1, CEP41, SEPHS2, PPP2R2D, AGPAT4, GSR, USP13, SPPL3, GRIN2A, GDAP2, REPS2, KCNA6, TK2, TRABD, MKRN2, MECP2, TYW5, UBL3, PRKAA1, EPM2AIP1, PCDH9, RABGAP1, POP4, EXTL2, SUMO1, SMARCA1, GPAT4, SKP1, SYNJ1, DLD, CERT1, ALG2, LBH, TMEM203, ZNF287, TSFM, NUDT21, USP47, TBCC, RNF34, ADGRL3, MRPL13, NOLC1, SLC49A4, MAPK8IP3, SRGAP2, NRAS, OSGIN2, SAMD9, MAP2K1, GLRA2, SRFBP1, TXNDC15, EXOC3, MAT2A, PJA2, C6orf89, SPRYD7, ZFYVE1, RAB2A, RAB4A, TPR, MBNL1, KIAA2013, MFSD6, SNX16, PSMD8, NCAN, PPARGC1A, MAPRE1, HEYL, MEX3B, CDK5R1, ATF7IP, LYNX1, APPBP2, NKAIN1, ZMYM2, TNIP2, THAP4, TMOD1, CAP1, NEXMIF, KDM6A, ASAH1, LSM12, AKTIP, KIF2A, PDK3, GATA2, HARS1, HNRNPK, LEPROTL1, USP15, ZNF8, BCAT1, TSN, RABEP1, IARS1, SS18L2, IMPA1, EFTUD2, MORF4L1, ST7L, CBR4, RAB1A, ARL5A, DYNLL2, KIF1A, SANBR, CYLD, HYAL3, CUL4B, FAM91A1, MYSM1, RAB39A, SESN1, TRPC4AP, AGO2, RARB, SLC31A1, VAMP4, RNLS, TMEM184C, MTMR4, XIAP, KY, SLC10A4, ARF6, RDH11, SNAPIN, SPCS2, C1QBP, PLEKHB2, OGT, AGPAT3, SNX15, SEZ6L, CCDC126, NTN1, GLCE, ARFIP2, VCP, CYB5A, SERTAD4, VPS4A, VCF1, RASGRP1, CIRSR, GALNT16, GNAZ, HDIP1, MAP2K4, GLS, TMEM167A, NUP58, CARHSP1, PECR, PDE1A, PRELP, ACTR1A, YWHAZ, IFT57, KCNA3, CDH2, KPNB1, RNF207, ATP2B2, DPP6, AP1S2, GALK2, KIF3B, FGF14, DCUN1D1, ANO3, GHITM, CSDE1, EFR3A, SSR2, RBM26, SLC25A4, TSPAN5, SLC25A46, RUNDC1, BTBD10, CPNE2, ERMP1, RBM27, MYLK2, UQCC1, KIF5C, LZTFL1, BAG4, SDHD, NDEL1, KPNA1, DNAJB9, GSPT2, SGIP1, HSF2, M6PR, SYNPR, GIGYF2, SCP2, ARL8B, CDH13, TMEM127, KAT7, RNF181, UHMK1, CRK, EDEM3, RETREG1, NDUFAF7, MS4A6A, HSPH1, PDS5B, SPG7, ACVR2A, RBM18, LARP1, RASA1, TERF2IP, MTURN, MRPS23, KBTBD2, KIDINS220, WARS1, CSF1, IPO7, CNTNAP2, UBR1, LRPPRC, ALDH3A2, MRPS35, PDE4D, ZC4H2, SERP2, UBE2K, BPNT2, AFTPH, DLGAP1, ZYG11B, ELOC, AP1S1, PAFAH1B2, CREBBP, CHMP2B, PRPS2, OMA1, SMAD2, NUCKS1, CAMK2D, ENSA, SUB1, PLEKHA3, SYT6, ABCA5, CASC3, SLC35E1, BEAN1, GRIA2, MRPL10, CEP43, L1CAM, KBTBD6, KIAA1549L, ZNF322, PTGES3, TSPAN3, TBL1XR1, CISD1, SYN2, KCNIP1, USP48, RAB10, ETF1, PI4K2A, COA3, SPTBN1, SLC45A1, NAA30, YTHDF3, RIMKLB, ATP5MC3, SLC24A1, PAK1, PSMD1, APLP2, CDC23, PLPBP, THUMPD3, NSD1, CHM, TPD52L1, LRRC1, MSL2, ERMN, DPYSL3, CNTN4, MICU3, ZDHHC2, SYT11, DTNB, MBNL2, ATAD1, ATP6V1A, NUDT11, STK38L, CAPRIN1, FKBP1A, VSTM2B, ATP6V1B2, IP6K1, C19orf12, NIT1, SULF1, NALF1, CNNM2, NPLOC4, YIPF5, AZI2, METAP2, IDE, CNTN1, LSM8, GOLT1B, EMC1, PBDC1, SORCS3, ZMYM1, APP, SYT13, HAT1, VCPIP1, CDCP1, SOD2, KLF6, ROCK2, ROBO2, YARS2, GPBP1, APOO, PPP2R5D, SERPINB6, LNPK, SSBP2, SLC33A1, FAM20B, NPEPPS, RGL1, SYT1, BFAR, ARG2, PRR3, PCDH8, CDS2, KCNA4, PSMD7, HACD3, TOLLIP, RWDD4, DPP10, FNDC3A, RNF135, RB1CC1, PRDX3, GGPS1, COPS4, CACNB2, OGA, CHP1, ISCU, POLE3, ACOT13, DGKB, GDA, KCNK2, CACUL1, ARCN1, ATP2B4, POLR3K, MMP2, SIRT5, VLDLR, TCEAL9, BMP3, BOK, ZKSCAN1, UBE2Z, DERL1, CYCS, LYSMD2, ZIC1, GANAB, ACTR8, APAF1, PCYT1B, ZNF483, ANXA7, EPN2, RNF168, KLF12, SPRYD4, ACTR2, LANCL2, RAB6A, GAD2, KIF5B, TAOK1, HSDL1, SCN2B, STX7, ZNF532, ARL15, PPARGC1B, PPM1K, DNM3, SLC24A2, DNAJC14, ANKIB1, API5, SCAF11, GNAL, THY1, CCDC184, EIF1AX, PFN2, PARM1, MLX, PCLO, SIK3, HPRT1, CLASP1, KCNH1, ADGRA1, CCDC186, PPP1R1B, MRPL19, SRPK1, BTRC, SLC11A2, GPHN, UBA6, RUFY3, RCAN2, LGI3, PORCN, UBR3, MAPK9, PNO1, RAB11B, MED17, UFM1, TMEM33, AHCTF1, VAMP7, GRB2, CHAC1, LZIC, ZC3H6, KLHL9, NECAB1, ARMC8, SV2B, GRSF1, NTNG1, BNIP3, CLCN6, MCU, HOMER1, VDAC2, B3GALNT1, PHF3, TRAPPC1, GABRA2, TXNRD1, TNFRSF21, TADA1, KMT2A, ZNF207, SELENOT, TMEM126B, NONO, GDF9, SLC2A13, NLGN2, UBL5, MYO5B, MEDAG, C9orf40, GLRB, SYT2, ASIC1, ARL8A, XPO5, SSC4D, ST13, SEL1L, BTBD1, TAC1, CUL2, UBOX5, FIBP, KPNA3, ZNF830, ARAF, SKIC8, TMF1, PLBD2, B4GAT1, KPNA4, PDIA3, RAP1GDS1, AKIRIN2, SPATS2L, UBE2D2, NR1D2, SMIM8, SAP18, MOB4, MED20, LGALSL, FUBP1, TUSC3, MAPK1, MANEA, DELE1, EIF4B, BLTP3A, RNF139, KLHL42, PCNP, WDR47, AZIN1, DDX18, FSTL1, ZBTB14, POFUT2, PCBP2, PRR15, TIMM17A, SEMA6A, LMTK2, CCSER2, ACER3, ATL2, GRIN2B, UBXN4, GNS, DDA1, GRM7, CLTA, ATF6, IPO9, EXTL3, PGM2L1, SLC35F1, SUGT1, VPS35L, SLC1A1, PML, GRIN3A, ARHGAP20, UBE2D3, SEMA5A, TCERG1, EXOC5, NR3C2, MYO9A, ZNF770, PSMD5, SLC18A2, ZKSCAN3, YME1L1, NUFIP2, HYLS1, MRPL11, NSG1, HEXIM1, DRD2, STXBP5, RAB5A, OCIAD1, TMOD2, FANCC, PIP4P2, KCNJ12, CHMP4B, CCT5, NAA15, LYRM9, VAPB, AUH, KIF21A, PMPCB, ATXN10, CMIP, PPP2CA, HDGFL3, BACE1, SRPRA, ETNK1, TRNP1, FNIP2, PDCL, COXFA4, ATXN7L3B, GINM1, RAC1, CBX8, TOMM22, RELCH, RAB27B, CREG2, IPO5, HYOU1, TIMP2, DPYSL5, ANKRD17, FBXO3, RIPK2, SEMA3C, WAC, PRKCA, SKIL, CXCL12, HSPA13, NFIB, PRRC2B, CITED2, BBIP1, NACA, SGMS1, SLC25A11, TTC39B, ARHGEF11, MRPS6, ATP2B3, SMIM14, AKAP12, GTF2H1, POLD3, SDF2, TMED2, AGFG1, SYDE2, VPS13A, ATP6V0D1, MRPS7, RAB3B, TARS3, SRPK2, PGAM5, LPGAT1, WDR48, ACTR10, JAK1, DCUN1D5, STT3A, PALS1, SEC13, GPR12, GUCY1A1, MYT1L, PDHA1, JAGN1, ADGRB3, UBE2B, GABRA4, OSBPL8, GLG1, CRBN, TAF9B, DMXL2, SLC2A3, KIF13A, ARMC1, TRIM23, FEZ1, ATMIN, SSR1, SP2, FCF1, ZNF503, YWHAB, SRR, ADNP, SLITRK1, CRYZ, GAD1, KLHL2, NAA25, RCN2, HYPK, RHEB, TMEM38A, FOXJ2, ANO4, SLC5A3, NMNAT2, CWC15, FHIT, KIAA0513, CCT6A, MRPS2, PAIP2B, SLC9A6, VMP1, PGRMC2, LMBRD1, SPIN1, GREM2, ATP6AP2, MARK3, G6PC1, FKBP1B, AGPAT5, ARHGAP26, CNKSR2, PPTC7, CFL2, CDH11, ELAVL2, HVCN1, EID2, SLC25A30, FOXP2, AMPD2, UTP23, MESD, CDC123, SOS1, SEC23IP, LPL, CCDC25, SLC19A2, IFT81, PGAM1, SHISA5, TMEM168, UBE2A, BCAP29, SGPL1, USP1, DAG1, SAMD8, NCBP2, USP9X, CD47, TSPAN33, SCAMP1, ATRX, VAPA, GABBR2, CHST8, EMB, UNC80, VPS26B, SRPRB
